Paper: PMC8977599
Gene lists read by software from the paper's tables and supplementary files (Rummagene). Names were converted to human gene symbols, whatever the organism studied; row order is not kept.

Column: Table_1.docx-0-Monoclonal_antibody
Caption: The monoclonal antibodies used in this study are listed in **Supplementary Table 1**  Click here for additional data file
Genes (13): CD14, CD19, CD24, CD27, CD38, CD4, CD8A, IL10, IL17A, IL6, IL7R, NCAM1, PTPRC
